Paper: PMC4741918
Source: Rummagene, which extracts columns of genes from supplementary tables. Genes are given as human symbols even where the study used another organism, and not in the table's order.

Column: oncotarget-06-37098.nxml--Protein
Caption: proteasome protein degradation pathways can doubtlessly switch or occur simultaneously in these organelles (Table **4**)  Specific proteins known to be degraded by lysosome and proteasomeANXA1Chk1EGFRHIF1ALRRK2MDM2MEF2AMEF2DPEDPUMARCNA1RKIPRYR2AGO2APPARATXN3Bcl-xLBCR-ABLBMAL1Caspase3CDKN1Ac-IAPCTNNB1DICER1Dvl2FerritinHIF2AKRASLC3A/BNFKBIAp62PARP1PKD2RHOASIMPLESNCAIPSOD1SrcTFRCTOR1AXIAPHTTMAPTp53SNCATARDBP
Genes (35): ABL1 AGO2 ANXA1 APP AR ATXN3 BBC3 BMAL1 CDKN1A CTNNB1 DICER1 EGFR EPAS1 HIF1A HTT KRAS LITAF LRRK2 MAPT MDM2 MEF2A MEF2D NFKBIA PARP1 PEBP1 PKD2 RHOA RYR2 SNCA SNCAIP SOD1 TARDBP TFRC TOR1A XIAP
